Paper: PMC7347536
Gene lists read by software from the paper's tables and supplementary files (Rummagene). Names were converted to human gene symbols, whatever the organism studied; row order is not kept.

Column: 41598_2020_68394_MOESM2_ESM.xlsx-TMB-Gene_name
Caption: WES yielded 133.**2**  Supplementary Information 2
Genes (357): ABL1 ACVR2A ADGRA2 AKT1 AKT2 AKT3 ALK ALOX12B AMER1 APC APCDD1 AR ARAF ARFRP1 ARID1A ARID1B ARID2 ASXL1 ATM ATR ATRX AURKA AURKB AXIN2 AXL B2M BACH1 BAP1 BARD1 BCL2 BCL2L2 BCL6 BCL9L BCOR BCORL1 BCR BIRC3 BLM BRAF BRCA1 BRCA2 BRD7 BRD9 BRIP1 BTG1 BTK CARD11 CASP8 CBFB CBL CCN6 CCND1 CCND2 CCND3 CCNE1 CD274 CD74 CD79A CD79B CDC73 CDH1 CDK12 CDK4 CDK6 CDK8 CDKN1B CDKN2A CDKN2B CDKN2C CEBPA CHD4 CHEK1 CHEK2 CHUK CIC CRBN CREBBP CRKL CRLF2 CSF1R CTCF CTNNA1 CTNNB1 CUL4A CUL4B CYP17A1 DAXX DDB2 DDR2 DIS3 DNMT3A DOT1L EGFR EIF1AX EML4 EMSY EP300 EPHA3 EPHA5 EPHB1 ERBB2 ERBB3 ERBB4 ERCC2 ERCC3 ERCC4 ERCC5 ERG ESR1 ETV1 ETV4 ETV5 ETV6 EWSR1 EZH2 FANCA FANCC FANCD2 FANCE FANCF FANCG FANCI FANCL FANCM FAT1 FAT3 FBXW7 FGF10 FGF12 FGF14 FGF19 FGF23 FGF3 FGF4 FGF6 FGF7 FGFR1 FGFR2 FGFR3 FGFR4 FLT1 FLT3 FLT4 FOXA1 FOXL2 FRK GATA1 GATA2 GATA3 GID4 GNA11 GNA13 GNAI2 GNAQ GNAS GNAT2 GNG2 GRIN2A GSK3B HDAC2 HGF HLA-A HNF1A HRAS IDH1 IDH2 IGF1 IGF1R IGF2 IGF2R IKBKE IKZF1 IL6ST IL7R INHBA IRF4 IRS2 JAK1 JAK2 JAK3 JUN KAT6A KDM5A KDM5C KDM6A KDR KEAP1 KIF5B KIT KLHL6 KMT2A KMT2D KNSTRN KRAS LMO1 LRP1B MAP2K1 MAP2K2 MAP2K4 MAP3K1 MAP3K13 MBD4 MCL1 MDM2 MDM4 MED12 MEF2B MEN1 MET MITF MLH1 MPL MRE11 MSH2 MSH3 MSH6 MTOR MUTYH MYC MYCL MYCN MYD88 NBN NCOR1 NF1 NF2 NFE2L2 NFKBIA NKX2-1 NOTCH1 NOTCH2 NOTCH3 NOTCH4 NPM1 NR3C1 NRAS NRG1 NSD1 NTRK1 NTRK2 NTRK3 NUP93 OXA1L PAK3 PAK5 PALB2 PARP1 PARP2 PARP3 PARP4 PAX5 PBRM1 PDK1 PER1 PIK3C2G PIK3C3 PIK3CA PIK3CG PIK3R1 PIK3R2 PMS2 PNRC1 POLD1 POLD3 POLE POLE3 PPP2R1A PRDM1 PRKAR1A PRKDC PRSS8 PTCH1 PTEN PTPN11 PTPRC RAC1 RAD50 RAD51 RAD51B RAD51C RAD51D RAD52 RAD54L RAF1 RARA RB1 RBM10 RECQL4 REL RET RHOA RICTOR RNF43 ROS1 RPA1 RPTOR RSPO2 RSPO3 RUNX1 RUNX1T1 SETD2 SF3B1 SH2B3 SLC7A8 SMAD2 SMAD4 SMARCA2 SMARCA4 SMARCB1 SMARCC1 SMARCC2 SMARCD1 SMARCD2 SMARCD3 SMARCE1 SMO SOCS1 SOX10 SOX2 SPEN SPOP SPTA1 SRC SS18 STAG2 STAT3 STAT4 STK11 STT3A SUFU SYK TBX3 TCF7L2 TENT5C TERT TET2 TGFBR2 TIPARP TMPRSS2 TNFAIP3 TNFRSF14 TOP1 TP53 TRRAP TSC1 TSC2 TSHR USP9X VHL WRN WT1 XPA XPC XPO1 XRCC3 ZNF217 ZNF703
